Source: Rummagene, which extracts columns of genes from supplementary tables. Genes are given as human symbols even where the study used another organism, and not in the table's order.

Genes (6): GCLC, HMOX1, GCLM, GAPDH, SEMA4A, SRXN1
Column: tx4c00119_si_001.pdf-0-Gene_Name

Paper: PMC11337209
